Gene lists read by software from the paper's tables and supplementary files (Rummagene). Names were converted to human gene symbols, whatever the organism studied; row order is not kept.

Genes (7): GAPDH, SLC7A5, SLC7A2, SLC1A1, SLC1A5, SLC7A8, SLC7A1
Column: mmc1.docx-2-Gene

Paper: PMC11260031
